Paper: PMC10308685
Source: Rummagene, which extracts columns of genes from supplementary tables. Genes are given as human symbols even where the study used another organism, and not in the table's order.

Column: 13098_2023_1116_MOESM7_ESM.pdf-0-Protein
Caption: filtering, the expression profile of 496 proteins was used for further analysis (Additional file **7**)  Additional file 7: Table S2. Proteomics data for protein expression across 16 loading samples (4 groups)
Genes (90): LUM A1BG C5 SERPINA6 FBLN1 VTN ALB PROS1 APOA4 FGG C6 IGFALS ITIH2 HPR SERPINA3 C1S C4BPA SERPINA7 PGLYRP2 KRT9 HRG A2M F10 C2 LGALS3BP ITIH4 APOA2 AHSG F13B FGB F2 FGA APOB C8B C4B F13A1 SERPIND1 CNDP1 SERPINA4 APOE C1R KRT10 C3 HP PON1 SERPINA1 KRT2 C8A APOL1 C7 CLU BTD SERPING1 ORM1 ITIH1 APOA1 GSN F5 KRT1 HBD HBB C9 RBP4 PLG TTR CFH LRG1 AMBP SERPINF2 CP TF ATRN APOH HPX EFEMP1 SERPINF1 VWF CFB KNG1 ITIH3 ORM2 SERPINC1 AZGP1 GC FN1 KLKB1 GPLD1 C4A AFM PZP

Column: 13098_2023_1116_MOESM7_ESM.pdf-1-LPA
Genes (93): APCS ACTB SAA4 SHBG SERPINA5 JCHAIN KRT16 SELENOP HSPG2 FCN3 LCAT CPN2 TFRC HGFAC HSPA5 CFHR1 CFHR5 KRT14 C1QB CD5L ALDOB MASP1 LCP1 HBA1 DBH FETUB C1QA APOD CD14 APOC2 APOM APOC4 NCAM1 MBL2 TGFBI SELL C1QC CFHR2 HABP2 CDH5 PRG4 SAA2 VCAM1 DCD ACTG2 ECM1 MASP2 F11 F12 CA2 APOC3 SPP2 PLTP DSG2 KRT5 CHL1 MAN1A1 THBS1 BCHE PON3 F9 GPX3 APOC1 C1RL CRTAC1 CPN1 LBP CRP PRDX2 SERPINA10 IGFBP3 PROZ PIGR F7 FCGBP SAA1 PROC KRT6A C8G CLEC3B S100A9 ANPEP SPARCL1 C4BPB TNXB VASN AGT CETP CFI CD163 PCYOX1 GGH CA1

Column: 13098_2023_1116_MOESM7_ESM.pdf-2-B2M
Genes (74): DEFA1 SBSN OAF LAMP2 LYVE1 CHGA ICOSLG ENO1 LOC102724971 VCL MMP2 CFD FGL1 PTGDS HFE CST6 HEG1 ICAM2 SOD3 PLXDC2 CTBS IL1RAP MCAM GAPDH EEF1A2 APOF DPP4 KRT77 COL6A3 CD44 CRISP3 ADAMDEC1 MMRN1 PF4 MINPP1 POSTN CFHR3 ADIPOQ CALR CFP FLT4 CD109 CLTC CTSD CSF1R C1orf56 IGFBP4 HBG1 CDH13 FUCA2 LRP1 APMAP IGFBP2 IGLL1 CACNA2D1 S100A8 FCN2 APOA5 COMP ABI3BP S100A7 ROBO4 PCSK9 HSP90B1 GP1BA ICAM1 THBS4 COLEC11 CDH1 HYOU1 NRP1 MST1 KRT17 PI16

Column: 13098_2023_1116_MOESM7_ESM.pdf-3-TKFC
Genes (88): CD99 CDHR2 COLEC10 PFN1 FRMPD1 EXTL2 PRSS1 CDH2 CCDC126 FAM20C RNASE2 ADH1C GANAB H6PD CCT6A INHBC CFHR4 ADGRF5 KRT74 CPB2 HSD17B10 STARD10 PEBP4 SCGB1A1 PIP P4HB FLG2 BST1 CST3 COL6A1 MRC1 QSOX1 ASGR2 TUBA3D OLFM1 MEGF8 REG1A LAMB1 ADAMTS13 AMY2A NOTCH2 HSPD1 ACE GNPTG TXN PTPRJ SPARC DAG1 SOD1 FAP ENG SSC5D NPC2 ITLN1 ARMH4 DSG1 CDSN PEPD NAGLU GLIPR2 PRAP1 DSP PLA2G7 NEO1 SERPINA11 ITGB3 MMRN2 SLC3A2 DMKN LDHB LGALS3 JUP LTF CD59 HAL CKM GSTO1 RPL37A SLC25A6 FCGR3A TGOLN2 AOC3 IGFBP7 MAN2A1 TLN1 CNTN1 IGF1 IGFBP6

Column: 13098_2023_1116_MOESM7_ESM.pdf-4-IGKV6-21
Genes (68): MYO1E IL6ST IGF2 TMPRSS6 LILRA2 ART3 SUN3 NAPB LMAN2 NPPA CEMIP2 B4GAT1 SCYL2 TKT SFTPB PVR LILRB5 IL18BP UGP2 GPNMB OGN CTSS KPRP PRKCSH DPEP2 BNC2 MSN MFAP4 COL18A1 S100A6 KRT78 ANGPTL8 FBN1 TGM4 RAB11A RASIP1 TMSB4X OSGEPL1 ITGB1 ADAR GOT2 TMF1 VNN1 PTPRG FAH CRYAB PDIA3 TMEM200C TTN CCDC144A ANGPTL6 SEMA4B KIF1C ASL DDT INPP5D MUC15 KIF1B FSTL1 ABCA1 ZNF648 CSTB FGFR1 TTK RADX CPQ FAM9B PODXL
